Source: Rummagene, which extracts columns of genes from supplementary tables. Genes are given as human symbols even where the study used another organism, and not in the table's order.

Genes (708): LRIG3, RAP1B, KLF13, MEF2A, MED28, CENPN, IMPDH1, CREBRF, FNDC3A, RASA1, SLC37A1, ELMOD2, TMTC1, HOXA5, FOXP1, WDR33, CSNK2A1, TLR2, TENT2, AGO3, PRKACB, CA13, GSKIP, ADGRL2, NACC1, RORA, IKZF1, S1PR2, MREG, BMP3, ARID4B, ADSS2, KCTD20, MYLIP, C6orf132, ZNF618, PPP6R2, ZNF507, MOB1B, LZIC, INO80, SEC61A1, ANKRD10, PTPRG, FN3KRP, ZNF544, VAMP3, MRTFB, CREB3L2, PTEN, CNOT7, EFR3A, MRPL17, PHF13, TENT5C, ARHGEF28, PPP6R1, ZNF107, CCNA2, PSMD9, BTBD10, SPTSSA, KLHL3, ZNF526, TGIF1, SFTPA1, DUT, LPGAT1, SEL1L3, KIF13A, JAZF1, MBNL1, FOXQ1, PALM2AKAP2, MBD3, MAP3K9, GCM1, STX6, DHX40, SPART, ZNF154, MTUS1, PRUNE2, RPA2, NDEL1, RGL1, TXLNG, AP3S2, ARHGEF26, SBF2, ESRRB, LRP8, DDX3Y, SLC38A2, CERCAM, BCL3, MRPL19, MEF2D, TNRC6A, DYNLL2, TMEM117, TMEM106B, CEP55, MTMR6, CREB1, CAPRIN2, EXOC7, KAT2A, HNRNPA1, STX16, TAF4, MECP2, ABHD17C, PTCD2, CCNT2, NCOA3, CLVS2, HBP1, RAN, TNFRSF10B, LDLR, DLG5, ARPIN, ZER1, LBR, ATG5, MCRIP2, CALM1, IDNK, KPNA6, STK38, KICS2, ZBTB18, SMOC1, MLLT10, MIGA1, TOM1L2, BAMBI, SCD, ARMC8, VPS37A, MAPK1, CCDC80, BRWD3, YTHDC1, USP34, MB21D2, PKM, BEND3, THOP1, RAP1A, RASSF1, MTMR12, TRIM37, SIX4, DCUN1D3, STOX2, GRSF1, TMOD3, PRKAA1, TTC9C, PCDH10, ACVR1, HADHB, SERINC3, MAVS, PGK1, FAT3, ZIC5, AHDC1, GDNF, XYLT2, BMPR2, CIT, CGAS, PPARA, FRS2, GATAD2B, TSC22D3, SMG1, SDE2, SPATA2, CBX7, LTN1, RLIM, ELOVL4, ADIPOR2, AGPAT5, BCL7A, G3BP2, DDX3X, DNMT1, ATF2, NUS1, RASSF2, SEL1L, SAMD8, TRIM33, ADRM1, LONRF1, EPC1, GNPTAB, SLC9A6, RPS4Y1, DAAM2, COQ10B, MCC, MAPK14, RAPGEF4, MAP7, UBE2A, TMEM45A, KIF3A, SOCS4, ATM, SEMA6B, PLXNC1, CC2D1A, RELCH, C2orf42, ZFHX4, GAK, CNOT6, MMGT1, AFF1, FBLIM1, RNF41, MAPRE3, ZNF417, EPS15, BTF3L4, FRMD6, GIT2, PIWIL4, MFSD6, RBM20, SLC30A7, SATB1, RAB1A, ENPP5, GRK4, C5orf24, SWT1, CYP19A1, ANKRD12, HOMER1, BLCAP, PDE4A, MBOAT7, SLC46A1, CUL5, EPN2, RAB18, UBE2D3, RBBP8, MBD4, GMFB, LMLN, FBXO28, NDFIP1, MIGA2, MTRR, ZFYVE26, KMT5B, BCL7B, KLHL11, PDE4D, FBXO48, PFN1, ZNF711, SLC44A1, PITX1, DCAF8, ZNF721, RAB8B, WDR45B, ZCCHC14, ZNF138, ZNF521, SRSF7, GPAM, RHOB, MED12L, NR3C1, ZMYND11, ARFGEF1, SGSM3, WEE1, WNK1, PNRC1, ZMYM2, ACTB, CCSER2, ATMIN, RDH11, RNF44, TP53INP1, SGTB, MXD1, CEP170, DCP2, DMXL2, PSG4, ZNF567, MLEC, OTUD4, NFATC2IP, WNT10A, LCLAT1, ARHGAP1, MTCL2, FBXO8, SYBU, RPF2, ARHGAP12, RBM38, TMEM107, RNF216, POGZ, GIGYF1, TES, GINS1, FAS, CHD9, KLHL42, CDK19, BRD9, ALKBH6, RNF145, ZBTB47, MAP3K14, CPPED1, DNAJA2, TRAK2, TGOLN2, MBNL2, FZD6, BRWD1, CHEK2, TNFRSF12A, TNKS, TCF4, NUTF2, RPAP2, EGLN3, ATG16L1, CHERP, WASL, CGN, HECW2, NCKAP5, ZNF423, DERL1, PAICS, CLIP1, WDR26, PKNOX1, ANKRD52, WBP2, ENPP4, HHEX, RAPGEF6, CSNK1G1, AGO1, ATP6V1B2, OTUD7B, ZNF367, RAB21, KITLG, MPRIP, KLHL21, PRR14L, QKI, EOGT, TENT5A, WDR1, DEGS1, IER3IP1, ERCC4, EIF3L, NR3C2, ATXN7, SESN3, AP2B1, TNPO2, PABPC4L, ZDHHC7, SAMD1, USP8, ESYT1, BTG1, FBXO10, XIAP, SIVA1, SLMAP, RCOR1, PFN2, SLC27A1, ALG2, CASZ1, KLHL20, ETV3, EREG, PRRG4, CEMIP2, HIPK1, KCNJ2, CLOCK, LIN9, ZNF800, TPRG1L, SNAPIN, SACK1D, TBC1D25, DIP2A, ABCA2, TNFRSF11A, CD2AP, HPRT1, ZMAT3, BAHD1, CAMTA1, RAF1, ELOVL5, REM1, PLAU, TGFB1, ALAD, ELL2, USP13, CASQ1, E2F8, MID1IP1, SOCS1, DSN1, CEP43, DICER1, SMCR8, DYNC1LI2, POLI, TMEM138, ACBD5, RAB34, ARPP19, ARPIN-AP3S2, PATL1, SECISBP2L, ZNF644, HNRNPF, UBL3, HDAC4, RNASE1, PPTC7, VPS26C, VPS37B, SOCS3, SPTY2D1, RHEBL1, DAD1, BTN2A2, DCC, MBNL3, IFITM1, NF1, KAT2B, RACGAP1, VAMP1, JARID2, CCAR2, MACIR, FYCO1, ARC, ZNF217, NUFIP2, ATPAF1, RASSF5, SLAIN1, WAC, CAB39, TMEM64, STEAP2, GFPT1, RNF111, SHCBP1, BACE1, MACF1, USP37, WNT7B, DEF8, ARAP2, ANKIB1, ZDHHC18, CEP350, H4C15, RAPGEF2, NFIA, FYRD1, SLC6A8, MRPL32, KLF10, TMBIM6, ZFAND5, PTPN4, GRB10, ABHD14B, SOX4, HNRNPUL1, SEMA4C, CFL2, ZNF134, NDRG1, NKAPD1, STX12, FXR1, ZBTB4, OCRL, STK4, KLHDC2, PDZD11, SKIL, ITGA2, MALT1, ZNF680, CCDC137, TBC1D4, PRKN, MFF, HARS1, PTPRB, SESTD1, PIGS, PLEKHF2, H4C14, SMYD2, SERBP1, SNX5, WNK3, PIK3R3, MAP3K1, CTR9, RNF167, ST13, SLC48A1, NIPA1, ESR1, TRPC3, MYBL2, TGFBR2, NACC2, ZNF772, GFOD1, SNX17, NFIB, ARL8A, AFTPH, FKBP15, TRIM2, GET3, CLIC4, ZFYVE9, PHLDA1, SLC9A1, SLC25A12, COX10, SMARCA2, KCTD10, CCNL1, UBN2, SOX6, TPGS2, RAB5B, HIF1AN, WDR20, CREBL2, RAP2C, ANGEL2, ATG14, TRIM59, TNIP1, DENND6A, PSAP, SLC35D1, PXYLP1, C11orf96, NCBP2, ARHGAP11A, PAFAH1B2, MTHFD1, EEIG1, NRBP1, EIF4E2, GPATCH8, SMAD4, B3GALNT2, HOXC8, PDRG1, STAT5B, ATXN7L1, MPHOSPH9, CCND2, KHDC4, HEG1, MOSPD2, WBP1L, SIRPB2, HIC1, B4GALT1, SEPHS2, TP53, SH3KBP1, EIF4A2, TNFAIP3, CBX5, SGK1, KATNAL1, VPS4B, NPTN, NICN1, HIPK3, DEPDC1, MIER1, NRBF2, PTBP2, PURG, GMEB2, SUZ12, RNF11, PALLD, PHAF1, THBS1, TFB1M, DBN1, BCL2L11, SLC4A7, CD46, SLC12A7, DSEL, AZIN1, DGKH, HABP4, ANKRD50, RAB14, SEC23B, RBM25, TNFRSF1B, ARL6IP1, SMAD5, PTP4A1, TMEM9B, NUP54, ABHD5, TBC1D13, CAMSAP1, SLC7A11, RAB2B, MSMO1, GPR137B, DCBLD2, PGM2L1, CAMSAP2, SON, CBY1, EHD1, BTBD3, YY1, ATP6V1C1, EVI5L, ARRDC3, CD164, PRICKLE2, RIMOC1, MTX3, SF3B3, MAP2K3, CYP2U1, ATP6V0E1, CHEK1, MYCN, BTBD7, ALG1, PPP1R15B, REEP3, ODF4, ROR1, WDFY2, RRAGD, NDUFB2, HNRNPU, ZBTB7B, TNRC6B, ITPR1, SEC63, OTUD1, CNOT4, ATXN1, NAPB, DCAF7, WBP4, ACSL4, HMGCS1, CPD, RRAS2, ATG2B, AMMECR1L, DDX6, YTHDF1, PHLDA3, PPP2R5E
Column: iovs-64-4-28_s009.xlsx-Sheet1-Target_Gene
Caption: miRTarBase to detect its target genes. A total of 713 target genes were identified (**Supplementary Table S8**)  Supplement 9

Paper: PMC10148662
